Paper: PMC7179951
Gene lists read by software from the paper's tables and supplementary files (Rummagene). Names were converted to human gene symbols, whatever the organism studied; row order is not kept.

Column: v1.xml-Table_3-Substrate_recognition_protein
Genes (22): DCAF7, CRBN, DDB2, CUL4A, COP1, HOXB4, FBXO44, RBBP7, DTL, DCAF15, GNB2, CUL4B, DCAF8, WDTC1, GNB3, DCAF1, COPS8, DCAF4L2, WDR70, FBXW5, STRAP, DCAF11

Column: v1.xml-Table_3-Scaffold
Genes (46): CDC6, TCEAL1, SMUG1, DDB2, RASSF1, HLTF, ARHGAP24, NR2C2, HUWE1, HOXA9, MCM10, CDC25A, NSD2, FOXM1, PCNA, JUN, AR, UNG, CDT1, SAMHD1, SDE2, NF2, ZFP91, CHEK1, LATS2, SLBP, SETD7, DDIT4, CUL4B, KAT7, PTPA, GRK5, TSC2, COPS5, ERCC5, TDG, GSPT1, CUL4A, WDR5, KAT2A, AMBRA1, APP, LRWD1, HOXB4, KMT5A, KCNMA1

Column: v1.xml-Table_5-Substrate_recognition_protein
Genes (11): DCAF13, HOXB4, RBBP7, DTL, FBXO44, FBXW5, COPS8, DCAF6, STRAP, DCAF1, DCAF4L2

Column: v1.xml-Table_6-Substrate_recognition_protein
Genes (7): DDB2, DCAF11, WDR70, DCAF8, CRBN, DCAF15, COP1

Column: v1.xml-Table_10-Target
Genes (10): BRD4, TACC3, CDK9, VHL, RIPK2, ABL1, AR, TBK1, FKBP1A, DHODH
